Paper: PMC6246771
Gene lists read by software from the paper's tables and supplementary files (Rummagene). Names were converted to human gene symbols, whatever the organism studied; row order is not kept.

Column: bsr-38-bsr20181011.nxml--Gene
Caption: computer program and synthesized by Macrogen (Macrogen Company, GAsa-dong and Geumcheon-gu, Korea) listed in **Table 1**  PCR conditions for the genes analyzedG3PDHCYP2B10UGT1A1SULT2A1CARFXRABCG8MRP2BSEPOATP2
Genes (6): ABCB11, ABCG8, NR1H4, SLCO1B1, SULT2A1, UGT1A1
